Source: Rummagene, which extracts columns of genes from supplementary tables. Genes are given as human symbols even where the study used another organism, and not in the table's order.

Genes (291): ACAT1, ACTB, ACTC1, ACTG2, AIFM1, AK2, AKR1B1, ALDH2, ALDOA, ALDOC, ALYREF, ANXA5, ARF4, ARHGDIA, ATP1A1, ATP5F1A, ATP5F1B, ATP5PO, BAG1, BTF3, C1QBP, C8orf33, CA2, CALM1, CALR, CANX, CCT2, CCT3, CCT4, CCT5, CCT6A, CCT7, CFL1, CFL2, CKB, CKMT1A, CLPP, COMT, COPE, CPNE3, CRYZ, CS, CUTA, CYB5R3, DDX1, DDX17, DDX21, DDX39B, DDX5, DHX15, DHX9, DLD, ECHS1, EEF1A1, EEF1A2, EEF1G, EEF2, EIF4A1, EIF4A3, EIF5A, ELAVL1, ENO1, ENO2, ERH, ERP29, ETFA, GANAB, GAPDH, GNB2, GPI, GSTP1, H1-4, H2BC12, H4C1, HADH, HADHA, HADHB, HEATR3, HNRNPA1, HNRNPA2B1, HNRNPA3, HNRNPAB, HNRNPC, HNRNPD, HNRNPDL, HNRNPF, HNRNPH1, HNRNPH2, HNRNPH3, HNRNPK, HNRNPL, HNRNPM, HNRNPR, HNRNPU, HPRT1, HSD17B10, HSD17B4, HSP90AA1, HSP90AB1, HSP90B1, HSPA1A, HSPA1L, HSPA2, HSPA5, HSPA6, HSPA8, HSPA9, HSPB1, HSPD1, HSPE1, IGF2BP1, ILF2, ILF3, IMPDH2, ISOC2, KHSRP, KPNA2, KPNB1, LDHA, LDHAL6B, LDHB, MAPRE1, MATR3, MDH1, MDH2, MIF, MRPS2, MRPS6, MTHFD1, MTRF1L, NAP1L1, NELFE, NME1, NME2, NONO, NPM1, NUCLEOLIN, NUDT21, OAT, OLA1, PA2G4, PABPC1, PABPC4, PAICS, PARK7, PARP1, PCBP1, PCBP2, PCBP3, PCMT1, PCNA, PDHA1, PDHB, PDIA3, PDIA4, PDIA6, PEBP1, PFN1, PGAM1, PGAM4, PGK1, PGRMC1, PHB1, PHGDH, PKM, PLS3, POTEE, POTEF, PPA1, PPIA, PPP2CB, PPP2R1A, PRDX1, PRDX2, PRDX3, PRDX5, PRDX6, PRPS1, PSMB6, PSMD2, PTBP1, RACK1, RALGAPA2, RAN, RANBP1, RBBP4, RBBP7, RBMX, RBMXL1, RPL10, RPL10A, RPL11, RPL12, RPL15, RPL17, RPL18, RPL19, RPL21, RPL22, RPL23A, RPL26, RPL27, RPL28, RPL3, RPL30, RPL32, RPL34, RPL37A, RPL4, RPL5, RPL6, RPL7, RPL7A, RPL8, RPL9, RPLP0, RPLP1, RPLP2, RPN1, RPN2, RPS11, RPS13, RPS14, RPS15, RPS15A, RPS17, RPS2, RPS23, RPS26, RPS3, RPS3A, RPS4X, RPS5, RPS6, RPS7, RPS8, RPSA, RTL4, S100A13, SERPINH1, SF3B3, SHMT2, SLC25A4, SLC25A5, SND1, SNRPD1, SNRPD3, SNRPE, SOD1, SRP14, SRSF1, SRSF3, SRSF9, SSB, STOML2, SYNCRIP, TAGLN2, TARDBP, TCP1, TDRD6, TKT, TPI1, TRA2B, TRAP1, TRIM28, TUBA1A, TUBA1B, TUBA1C, TUBA3C, TUBA4A, TUBA8, TUBB, TUBB2A, TUBB2B, TUBB3, TUBB4B, TUBB6, TUFM, U2AF2, UBA1, UCHL1, VCP, VIM, WDR77, XRCC5, XRCC6, YWHAB, YWHAE, YWHAG, YWHAQ, YWHAZ
Column: pone.0256640.s014.xlsx-Interactome_of_R162E-Unnamed_1

Genes (350): ABCG1, ACAT1, ACTA2, ACTB, ACTBL2, ACTC1, ACTG2, AGR2, AIFM1, AK2, AKR1B1, ALDH18A1, ALDH2, ALDH7A1, ALDOA, ALDOC, ALYREF, ANP32A, ANXA5, ARF4, ARHGDIA, ATP1A1, ATP5F1A, ATP5F1B, ATP5F1C, ATP5PO, BAG1, BTF3, C1QBP, C8orf33, CA2, CACYBP, CALM1, CALR, CANX, CCT2, CCT3, CCT4, CCT5, CCT6A, CCT7, CCT8, CFL1, CKB, CKMT1A, CLPP, COMT, COPA, COPE, CPNE3, CS, CSTB, CTRC, CTSD, CUTA, CYB5R3, DDX1, DDX17, DDX21, DDX39B, DDX5, DHX15, DHX9, DLD, ECHS1, EEF1A1, EEF1A2, EEF1G, EEF2, EIF4A1, EIF4A2, EIF4A3, EIF4H, EIF5A, ELAVL1, ENO1, ENO2, ERH, ERP29, ETFA, FH, G6PD, GANAB, GAPDH, GDI1, GDI2, GLO1, GNB2, GPI, GSTP1, H1-4, H2BC12, H3C1, H4C1, HADH, HADHA, HADHB, HNRNPA1, HNRNPA2B1, HNRNPA3, HNRNPAB, HNRNPC, HNRNPD, HNRNPDL, HNRNPF, HNRNPH1, HNRNPH2, HNRNPH3, HNRNPK, HNRNPL, HNRNPM, HNRNPR, HNRNPU, HOXD12, HPRT1, HSD17B10, HSD17B4, HSP90AA1, HSP90AB1, HSP90B1, HSPA1A, HSPA1L, HSPA2, HSPA5, HSPA6, HSPA8, HSPA9, HSPB1, HSPD1, HSPE1, ICAM3, IGF2BP1, ILF2, ILF3, IMPDH2, INTS9, ISG15, ISOC2, KHDRBS1, KHSRP, KPNA2, KPNB1, KRT1, KRT10, KRT18, KRT19, KRT2, KRT8, KRT9, LDHA, LDHB, MAPRE1, MATR3, MDH1, MDH2, MIF, MRPS2, MRPS6, MTHFD1, MTRF1L, NAP1L1, NELFE, NME1, NME2, NONO, NPM1, NUCLEOLIN, NUDT21, OAT, OLA1, P4HB, PA2G4, PABPC1, PABPC4, PAICS, PARK7, PARP1, PCBP1, PCBP2, PCBP3, PCDHB2, PCMT1, PCNA, PDHA1, PDHB, PDIA3, PDIA4, PDIA6, PEBP1, PFAS, PFN1, PGAM1, PGAM2, PGAM4, PGK1, PGRMC1, PHB1, PHGDH, PKM, PLS3, POTEE, POTEF, PPA1, PPIA, PPP2CB, PPP2R1A, PRDX1, PRDX2, PRDX3, PRDX5, PRDX6, PRPS1, PRPS2, PSMB6, PSMC4, PSMD2, PTBP1, PTGES3, PYCR1, PYCR2, RACK1, RALGAPA2, RAN, RANBP1, RBBP4, RBBP7, RBM25, RBMX, RBMXL1, RBMXL2, RNH1, RPL10, RPL10A, RPL11, RPL12, RPL13A, RPL15, RPL17, RPL18, RPL18A, RPL19, RPL21, RPL22, RPL23, RPL23A, RPL26, RPL27, RPL28, RPL3, RPL30, RPL32, RPL34, RPL37A, RPL4, RPL5, RPL6, RPL7, RPL7A, RPL8, RPL9, RPLP0, RPLP1, RPLP2, RPN1, RPN2, RPS11, RPS13, RPS14, RPS15, RPS15A, RPS17, RPS18, RPS2, RPS23, RPS24, RPS26, RPS3, RPS3A, RPS4X, RPS5, RPS6, RPS7, RPS8, RPSA, RTCB, RTL4, S100A13, SDHA, SERPINH1, SF3B3, SHMT2, SLC25A4, SLC25A5, SND1, SNRPD1, SNRPD3, SNRPE, SOD1, SREK1, SRP14, SRSF1, SRSF3, SRSF9, SSB, SSBP1, STOML2, SUOX, SYNCRIP, TAGLN2, TARDBP, TCP1, TDRD6, TKT, TLNRD1, TPI1, TRA2B, TRAP1, TRIM28, TUBA1A, TUBA1B, TUBA1C, TUBA3C, TUBA4A, TUBA8, TUBB, TUBB2A, TUBB2B, TUBB3, TUBB4A, TUBB4B, TUBB6, TUFM, TXN, U2AF2, UBA1, UBB, UBE2N, UCHL1, UGDH, VCP, VIM, WDR77, XRCC5, XRCC6, YBX1, YWHAB, YWHAE, YWHAG, YWHAQ, YWHAZ
Column: pone.0256640.s014.xlsx-Interactome_of_R193D-Unnamed_1

Genes (322): ACAT1, ACTB, ACTC1, ACTG2, AGR2, AIFM1, AK2, AKR1B1, ALDH2, ALDOA, ALDOC, ALYREF, ANXA2, ANXA5, ARF1, ARHGDIA, ATP1A1, ATP5F1A, ATP5F1B, ATP5PO, BAG1, BTF3, C1QBP, C8orf33, CA2, CALM1, CALR, CANX, CCT2, CCT3, CCT4, CCT5, CCT6A, CCT7, CCT8, CD9, CFL1, CFL2, CKB, CKMT1A, CLPP, COMT, COPE, CPNE3, CS, CTSD, CUTA, CYB5R3, DDX1, DDX17, DDX21, DDX39B, DDX5, DHX15, DHX9, DLD, DSTN, ECHS1, EEF1A1, EEF1A2, EEF1G, EEF2, EIF4A1, EIF4A2, EIF4A3, EIF4H, EIF5A, ELAVL1, ENO1, ENO2, ENO3, ERH, ERP29, ETFA, FBP1, FKBP4, G6PD, GANAB, GAPDH, GDI2, GLO1, GNB2, GPI, GSTP1, H1-4, H2BC12, H4C1, HADH, HADHA, HADHB, HNRNPA1, HNRNPA2B1, HNRNPA3, HNRNPAB, HNRNPC, HNRNPD, HNRNPDL, HNRNPF, HNRNPH1, HNRNPH2, HNRNPH3, HNRNPK, HNRNPL, HNRNPM, HNRNPR, HNRNPU, HPRT1, HSD17B10, HSD17B4, HSP90AA1, HSP90AB1, HSP90B1, HSPA1A, HSPA1L, HSPA2, HSPA5, HSPA6, HSPA8, HSPA9, HSPB1, HSPD1, HSPE1, IGF2BP1, IGLL5, ILF2, ILF3, IMPDH2, ISG15, ISOC2, KHSRP, KPNA2, KPNB1, KRT1, KRT18, KRT19, KRT8, KRT9, LDHA, LDHB, LOC102724971, MATR3, MDH1, MDH2, MIF, MRPS2, MRPS6, MTHFD1, MTRF1L, NAP1L1, NELFE, NME1, NME2, NONO, NPM1, NUCLEOLIN, NUDT21, OAT, OLA1, P4HB, PA2G4, PABPC1, PABPC4, PAICS, PARK7, PARP1, PCBP1, PCBP2, PCBP3, PCMT1, PCNA, PDHA1, PDHB, PDIA3, PDIA4, PDIA6, PFN1, PGAM1, PGAM4, PGK1, PGRMC1, PHB1, PHGDH, PKM, PLS3, POTEE, POTEF, PPA1, PPIA, PPIB, PPP2CB, PPP2R1A, PRDX1, PRDX2, PRDX3, PRDX5, PRDX6, PRPS1, PSMA5, PSMB6, PSMD2, PTBP1, RAB1A, RACK1, RALGAPA2, RAN, RANBP1, RBBP4, RBBP7, RBMX, RBMXL1, RNH1, RPL10, RPL10A, RPL11, RPL12, RPL15, RPL17, RPL18, RPL18A, RPL19, RPL21, RPL22, RPL23A, RPL26, RPL27, RPL28, RPL3, RPL30, RPL32, RPL34, RPL37A, RPL4, RPL5, RPL6, RPL7, RPL7A, RPL8, RPL9, RPLP0, RPLP1, RPLP2, RPN1, RPN2, RPS11, RPS13, RPS14, RPS15, RPS15A, RPS17, RPS2, RPS20, RPS23, RPS25, RPS26, RPS3, RPS3A, RPS4X, RPS5, RPS6, RPS7, RPS8, RPSA, RTL4, S100A11, S100A13, SERPINH1, SET, SF3B3, SHMT2, SLC25A4, SLC25A5, SND1, SNRPD1, SNRPD3, SNRPE, SOD1, SREK1, SRP14, SRSF1, SRSF3, SSB, STOML2, SYNCRIP, TAGLN2, TARDBP, TCP1, TDRD6, TKT, TPI1, TRA2B, TRAP1, TRIM28, TUBA1A, TUBA1B, TUBA1C, TUBA3C, TUBA4A, TUBA8, TUBB, TUBB2A, TUBB2B, TUBB3, TUBB4A, TUBB4B, TUBB6, TUFM, TXN, U2AF2, UBA1, UBA52, UCHL1, UGDH, VCP, VIM, WDR77, XRCC5, XRCC6, YWHAB, YWHAE, YWHAG, YWHAQ, YWHAZ
Column: pone.0256640.s014.xlsx-Interactome_of_I103K-Unnamed_1

Genes (317): ACAT1, ACTB, ACTC1, ACTG2, AGR2, AIFM1, AK2, AKR1B1, ALDH2, ALDOA, ALDOC, ALYREF, ANXA5, ARF4, ARHGDIA, ATP1A1, ATP5F1A, ATP5F1B, ATP5PO, BAG1, BTF3, C1QBP, C8orf33, CA2, CALM1, CALR, CANX, CCT2, CCT3, CCT4, CCT5, CCT6A, CCT7, CFL1, CFL2, CKB, CKMT1A, CLPP, COCH, COMT, COPE, CPNE3, CS, CTSD, CUTA, CYB5R3, DAZAP1, DDX1, DDX17, DDX21, DDX39B, DDX5, DHX15, DHX9, DLD, ECHS1, EEF1A1, EEF1A2, EEF1G, EEF2, EIF4A1, EIF4A2, EIF4A3, EIF5A, ELAVL1, ENO1, ENO2, ENO3, ERH, ERP29, ETFA, FAAH, FBP1, G6PD, GANAB, GAPDH, GDI2, GIMAP2, GNB2, GPI, GSTP1, H1-4, H2BC12, H4C1, HADH, HADHA, HADHB, HNRNPA1, HNRNPA2B1, HNRNPA3, HNRNPAB, HNRNPC, HNRNPD, HNRNPDL, HNRNPF, HNRNPH1, HNRNPH2, HNRNPH3, HNRNPK, HNRNPL, HNRNPM, HNRNPR, HNRNPU, HPRT1, HSD17B10, HSD17B4, HSP90AA1, HSP90AB1, HSP90B1, HSPA1A, HSPA1L, HSPA2, HSPA5, HSPA6, HSPA8, HSPA9, HSPB1, HSPD1, HSPE1, IGF2BP1, IGLL5, ILF2, ILF3, IMPDH2, ISOC2, KHSRP, KIF21B, KPNA2, KPNB1, KRT1, KRT10, KRT18, KRT19, KRT2, KRT4, KRT8, KRT80, KRT9, LDHA, LDHAL6A, LDHB, MAPRE1, MATR3, MDH1, MDH2, MIF, MRPS2, MRPS6, MTHFD1, MTRF1L, NAP1L1, NELFE, NME1, NME2, NONO, NPM1, NUCLEOLIN, NUDT21, OAT, OLA1, P4HB, PA2G4, PABPC1, PABPC4, PAICS, PARK7, PARP1, PCBP1, PCBP2, PCBP3, PCMT1, PCNA, PDHA1, PDHB, PDIA3, PDIA4, PDIA6, PEBP1, PFN1, PGAM1, PGAM4, PGD, PGK1, PGRMC1, PHB1, PHGDH, PKM, PLS3, POTEE, POTEF, PPA1, PPIA, PPP2CB, PPP2R1A, PRDX1, PRDX2, PRDX3, PRDX5, PRDX6, PRPS1, PSMB6, PSMD2, PTBP1, PTGES3, RAB1B, RACK1, RALGAPA2, RAN, RBBP4, RBBP7, RBMX, RBMXL1, RPL10, RPL10A, RPL11, RPL12, RPL15, RPL17, RPL18, RPL18A, RPL19, RPL21, RPL22, RPL23, RPL23A, RPL26, RPL27, RPL28, RPL3, RPL30, RPL32, RPL34, RPL37A, RPL4, RPL5, RPL6, RPL7, RPL7A, RPL8, RPL9, RPLP0, RPLP1, RPLP2, RPN1, RPN2, RPS11, RPS13, RPS14, RPS15, RPS15A, RPS17, RPS2, RPS23, RPS26, RPS3, RPS3A, RPS4X, RPS5, RPS6, RPS7, RPS8, RPSA, RTL4, S100A11, S100A13, SERPINH1, SF3B3, SHMT2, SLC25A4, SLC25A5, SND1, SNRPD1, SNRPD3, SNRPE, SOD1, SRSF1, SRSF3, SRSF9, SSB, STOML2, SYNCRIP, TAGLN2, TARDBP, TCP1, TDRD6, TKT, TPI1, TRA2B, TRAP1, TRIM28, TUBA1A, TUBA1B, TUBA1C, TUBA3C, TUBA4A, TUBA8, TUBB, TUBB2A, TUBB2B, TUBB3, TUBB4B, TUBB6, TUFM, U2AF2, UBA1, UCHL1, UGDH, VCP, VIM, WDR77, XRCC5, XRCC6, YWHAB, YWHAE, YWHAG, YWHAQ, YWHAZ
Column: pone.0256640.s012.xlsx-Interactome_of_Bag-1S-Unnamed_1
Caption: 140 and 185 enriched proteins in the interactomes of Bag-1S, M and L, respectively (**S3 Table**)  List of proteins identified in Bag-1 isoform interactomes relative to mock interactome.(XLSX)  Click here for additional data file

Genes (297): AARS1, ACAT1, ACTB, ACTBL2, ACTC1, ACTG2, ACTR3, ADH5, AGR2, AGR3, AK2, AKR1C2, ALDOA, ALDOB, ALDOC, ALYREF, ANXA2, ANXA5, APRT, ARF3, ARF5, ARHGDIA, ATIC, ATP5F1A, ATP5F1B, ATP5PO, BAG1, C1QBP, CA13, CA2, CALM1, CALR, CANX, CAPZA1, CBX1, CCT2, CCT3, CCT4, CCT5, CCT6A, CCT7, CCT8, CDK1, CFL1, CFL2, CKB, CKMT1A, CLIC1, CLTC, CNPY2, COCH, COMMD8, CS, CTSD, DDX39A, DDX39B, DHX9, DLD, DPYSL3, DSTN, ECHS1, EEF1A1, EEF1A2, EEF1G, EEF2, EIF4A1, EIF4A2, EIF5A, ENO1, ENO2, ETFA, FAAH, FBP1, FEZ2, FKBP4, G6PD, GANAB, GAPDH, GDI1, GDI2, GIMAP2, GLO1, GPI, GSN, GSTP1, H2BC12, HADH, HADHA, HINT1, HMGB1, HNRNPA1, HNRNPA2B1, HNRNPA3, HNRNPAB, HNRNPC, HNRNPD, HNRNPF, HNRNPH1, HNRNPK, HNRNPM, HNRNPU, HSD17B10, HSP90AA1, HSP90AB1, HSP90B1, HSPA1A, HSPA1L, HSPA2, HSPA5, HSPA6, HSPA8, HSPA9, HSPB1, HSPD1, HSPE1, IDH2, IGLL5, ILF2, ILF3, IMPDH2, ISG15, ISOC1, KIF21B, KPNB1, KRT1, KRT10, KRT18, KRT19, KRT2, KRT4, KRT8, KRT9, LDHA, LDHB, LGALS3, LOC102724971, MAPKAPK3, MDH1, MDH2, MIF, MTHFD1, MYH9, NACA, NANS, NME1, NME2, NONO, NPM1, NUCLEOLIN, P4HB, PABPC1, PAICS, PARK7, PCBP1, PCBP2, PCBP3, PCMT1, PCNA, PDIA3, PDIA4, PDIA6, PEBP1, PFN1, PGAM1, PGD, PGK1, PGRMC1, PHB1, PHGDH, PKM, PLS3, POTEE, POTEF, PPIA, PPIAL4A, PPIB, PPP2R1A, PRDX1, PRDX2, PRDX3, PRDX5, PRDX6, PRPF19, PSG9, PSMA6, PSMB5, PSMC4, PSMD2, PTBP1, RAB10, RAB1A, RAB1B, RAB35, RACK1, RAD23B, RAN, RNH1, RPL10, RPL10A, RPL11, RPL12, RPL13A, RPL14, RPL15, RPL17, RPL18, RPL19, RPL21, RPL22, RPL23, RPL3, RPL30, RPL32, RPL4, RPL5, RPL6, RPL7, RPL7A, RPL8, RPL9, RPLP0, RPLP1, RPLP2, RPN1, RPS11, RPS13, RPS14, RPS15, RPS17, RPS2, RPS23, RPS24, RPS26, RPS27A, RPS28, RPS3, RPS3A, RPS4X, RPS5, RPS6, RPS7, RPS8, RPSA, S100A11, S100P, SERPINH1, SET, SFN, SHMT2, SLC25A5, SLC25A6, SNRPD1, SNRPD3, SOD1, STARD10, STIP1, STMN1, STOML2, TAGLN2, TCP1, TKT, TOMM40, TPI1, TRAP1, TRIM28, TUBA1A, TUBA1B, TUBA1C, TUBA3C, TUBA4A, TUBA8, TUBB, TUBB1, TUBB2A, TUBB2B, TUBB3, TUBB4A, TUBB4B, TUBB6, TUBB8, TUFM, TXN, U2AF2, UBA1, UGDH, VCP, WASHC1, XRCC5, XRCC6, YBX1, YBX3, YWHAB, YWHAE, YWHAG, YWHAH, YWHAQ, YWHAZ
Column: pone.0256640.s012.xlsx-Interactome_of_Bag-1M-Unnamed_1

Genes (285): AARS1, ACAT1, ACLY, ACTB, ACTBL2, ACTC1, ACTG2, ACTN4, ACTR1A, ACTR2, ACTR3, AGR2, AK2, AKR1B1, ALDH7A1, ALDOA, ALDOB, ALDOC, ALYREF, AMHR2, ANP32A, ANP32B, ANXA2, ANXA5, APRT, ARF1, ARF4, ARHGDIA, ATIC, ATP5F1A, ATP5F1B, BAG1, BTF3, BTF3L4, C1QBP, CA2, CALM1, CALR, CAND1, CANX, CAP1, CAPZB, CCT2, CCT3, CCT4, CCT5, CCT6A, CCT7, CCT8, CFL1, CFL2, CKB, CKMT1A, CLIC1, CLTC, COCH, COMT, CS, CTSC, CTSD, CYCS, DDX39B, DNAJC8, ECHS1, EEF1A1, EEF1A2, EEF1D, EEF1G, EEF2, EIF4A1, EIF4A2, EIF4H, EIF5A, ENO1, ENO2, ENO3, ERP29, ESD, ETFA, EZR, FAAH, FBP1, FKBP4, G6PD, GANAB, GAPDH, GBF1, GDI1, GDI2, GIMAP2, GLO1, GMPS, GPI, GSTP1, HADH, HADHA, HNRNPA1, HNRNPA2B1, HNRNPF, HNRNPH1, HNRNPH2, HNRNPK, HNRNPL, HNRNPU, HSD17B10, HSD17B4, HSP90AA1, HSP90AB1, HSP90B1, HSPA1A, HSPA1L, HSPA2, HSPA4, HSPA5, HSPA6, HSPA8, HSPA9, HSPB1, HSPD1, HSPE1, IDH1, IGLL5, IMPDH2, KCNJ4, KHSRP, KIF21B, KPNA2, KPNB1, KRT1, KRT10, KRT16, KRT18, KRT19, KRT2, KRT4, KRT7, KRT8, KRT80, KRT9, LAP3, LDHA, LDHAL6B, LDHB, LOC102724971, MAPRE1, MDH1, MDH2, MIF, MTHFD1, NAP1L1, NASP, NME1, NME2, NPM1, NUCLEOLIN, NUDT21, NUTF2, OAT, P4HB, PA2G4, PABPC1, PAICS, PARK7, PCBP1, PCBP2, PCBP3, PCMT1, PCNA, PDIA3, PDIA6, PEBP1, PFAS, PFN1, PGAM1, PGD, PGK1, PHB1, PHGDH, PIK3C2G, PKM, PLS3, POTEE, POTEF, POTEI, PPA1, PPIA, PPIB, PPP1R14B, PPP2R1A, PRDX1, PRDX2, PRDX3, PRDX5, PRDX6, PRPF19, PRPS1, PSAT1, PSG3, PSMA5, PSMB6, PSMD2, PTBP1, PTGES3, RACK1, RAD23B, RAN, RANBP1, RBBP4, RBBP7, RPL10, RPL11, RPL12, RPL15, RPL18, RPL21, RPL22, RPL23, RPL37A, RPL4, RPL5, RPL6, RPL7, RPL7A, RPL8, RPL9, RPLP0, RPLP1, RPLP2, RPN2, RPS12, RPS15, RPS17, RPS2, RPS3A, RPS4X, RPS5, RPS6, RPS7, RPS8, RPSA, RUVBL1, S100A11, SERPINH1, SET, SHMT2, SLC25A4, SLC25A5, SNRPD1, SOD1, SSB, STIP1, STMN1, TAGLN2, TCP1, TKT, TPI1, TPT1, TRAP1, TRIM28, TUBA1A, TUBA1B, TUBA1C, TUBA3C, TUBA4A, TUBA8, TUBB, TUBB2A, TUBB3, TUBB4B, TUBB6, TXN, UBA1, UBA2, UBB, UBE2D3, UGDH, VCP, XRCC5, XRCC6, YWHAB, YWHAE, YWHAG, YWHAH, YWHAQ, YWHAZ
Column: pone.0256640.s012.xlsx-Interactome_of_Bag-1L-Unnamed_1

Paper: PMC8384158 (part 2 of 2)
